Gene lists read by software from the paper's tables and supplementary files (Rummagene). Names were converted to human gene symbols, whatever the organism studied; row order is not kept.

Genes (40): AMBRA1, ATG16L1, ATG4B, BAG3, BNIP3, CAPN10, CAPN2, CDKN1A, CFLAR, CHMP4B, CLN3, DAPK1, DAPK2, DNAJB1, EIF2AK3, ERBB2, FOXO1, GAPDH, HDAC1, HDAC6, HGS, HIF1A, IKBKB, ITGB1, ITPR1, MAPK9, NAF1, NBR1, PEX3, PPP1R15A, PRKAR1A, PTK6, RAB24, RAC1, RB1CC1, SUPT20H, ULK2, VEGFA, WDR45, ZFYVE1
Column: copd-16-67.nxml--Gene_Symbol
Caption: <0.05 and absolute fold-change value >1.5, including 14 up-regulated genes and 26 down-regulated genes (**Table 1**)  The 40 Differentially Expressed Autophagy-Related Genes in COPD Samples Compared to Healthy SamplesNAF1HIF1ACDKN1ABAG3CHMP4BPPP1R15ACFLAREIF2AK3CAPN10AMBRA1ATG4BDNAJB1PTK6FOXO1PEX3CAPN2DAPK2CLN3RB1CC1HGSRAB24NBR1RAC1IKBKBULK2HDAC1VEGFAMAPK9PRKAR1AWDR45HDAC6BNIP3ITGB1ZFYVE1DAPK1ITPR1ATG16L1FAM48AGAPDHERBB2

Paper: PMC7811454
